Paper: PMC12830896 (part 1 of 6)
Gene lists read by software from the paper's tables and supplementary files (Rummagene). Names were converted to human gene symbols, whatever the organism studied; row order is not kept.

Column: 41467_2025_67635_MOESM4_ESM.xlsx-Figure3M-left-Unnamed_0
Genes (1356): PDE10A SV2B UBR5 PRKRIP1 GALNT1 SOS1 ATOSA FBXW7 RPL28 SEC63 SESTD1 CMTM4 AASDHPPT MAN1A1 MIF FOXP2 PRKCE GNG2 SON EIF6 DMXL2 VEZT HERPUD2 GOLGB1 TRIM44 DNAJB9 KCNMB2 RPL39 NDUFB10 CLTC NEBL SLC35F3 TMCC3 CBFA2T2 RBM26 NTM DHX9 RPL32 MTIF3 ANKRD6 MGAT5 ZMIZ1 PPIG RAB11FIP1 ERBB4 SEPTIN11 RTN4 CCPG1 PFDN5 PPFIA1 MAF PATJ SRP72 NUMB ERC1 IWS1 RPL27 AKAP12 HAPSTR1 APOOL SEC14L1 NUCB2 HSPB1 A1BG HECW1 CASR LARGE1 SCAPER FHIT CUL4B PTPN11 TMF1 STON2 MKLN1 ECPAS GPX4 HIPK2 USP47 PRP4K PGCKA1 PPP3CA LMX1B FAT3 TAF7 PCM1 CLASP2 RPS21 MAGT1 NLK POLR2B SEMA3A UBA52 RPS6KA2 PLCXD3 WASL SMARCE1 SMARCA1 RPL23 CDC42EP3 CD2AP ETNK1 RPL18 HOOK1 MT-ATP8 SYT14 REEP1 ECH1 NKAIN3 MAP3K2 MYL6B ZC3HAV1 PDS5B AHI1 ITCH DHX36 RAD23B TCERG1 LARP7 HS6ST3 PRKCA SF3B5 COX4I1 ZNF721 TP53BP1 IRS2 RPL18A GCC2 RAP1GDS1 IGF2BP3 ZSWIM5 TMEM219 COP1 MYH9 VPS13B VEGFA MRPL41 ABLIM1 GOLM1 ARL15 MRTFA NAP1L1 ASCC3 VDAC2 MBOAT2 CADM1 RPS19 UBE2H CERS6 CNOT7 MYO3A PEG10 CD36 PSMB3 WDR7 ATP5F1D UBL3 PIN4 SEMA6A NEMF CPE ROCK1 PPA2 CNOT2 ZNF195 GALNT13 ZNF254 MBNL1 RPS10-NUDT3 SEC62 RANBP2 NDRG1 UTRN WDR70 BTBD9 ROMO1 C1orf122 FAU MACROD2 CCT8 SYNE1 TENT5A SH3BGRL RPL4 RPLP0 ADAM10 LNPEP MT-ATP6 XRN1 ZNF407 VWA8 HNRNPA3 STXBP4 SPOPL BBLN MYO10 CEBPZ STXBP5L PLD5 PARM1 ARID2 CTNNA2 ALKBH7 AGPAT3 TARS1 USP3 SSR4 SMC5 VPS35 KCTD12 DARS1 CUTA SOD2 PRICKLE1 PICALM AK3 TMEM205 FYTTD1 CCBE1 RPL13A ZNF608 BPNT2 CTR9 RPL35A CAMK2D SHOC2 SH3YL1 GNAI1 GLUD1 CDH1 TBC1D5 SENP6 PDE4B SCG2 GALNT18 C14orf132 MAPK14 RAB21 PGRMC1 RSRC2 RPL30 COPB1 TRIP12 RPL3 SERPINA1 HUWE1 ALDH1A1 RPS10 H3-3A CNKSR3 GRIK1 CACNA2D3 RPL37 NFAT5 EMB SFT2D2 FNDC3A CSNK2B ATP6V1F SCAF11 OXR1 MYO6 RALGAPA2 LBH NDUFB11 ARPC3 RPL26 METTL9 TMSB4X PAFAH1B2 RPL13 PCBD1 SLC36A4 RPL35 SLC39A9 EIF3A STARD10 CPNE3 KATNAL1 SPOCK3 PLPPR4 KDM6A EPRS1 GOLGA4 CBX5 RPS6KA3 BBX ITGB1 HERC1 DCAF6 SAR1B CDC42BPA ERO1B ANO6 KIF1B PPP1CC NOL4 SETD5 H2AJ CLPTM1 FGD4 PCDHA1 AFDN ATP2A2 SCFD1 LHFPL6 ELOB PLS3 VPS54 COX6A1 SLCO3A1 INS-IGF2 DIP2A CYSTM1 RPL23A AP2B1 POLR2I SUPT16H YLPM1 RIOK3 YIPF6 SSBP2 PRKCB FXR1 TMTC1 ATE1 INPP4B CDH2 JAKMIP2 NCOR2 PAWR KAT6B RPS17 GSTA4 RELL1 FOXP1 SPTBN1 ATRX SNRNP27 RUNDC3A PBX3 RAB14 MANF RB1CC1 SPATS2L MYO5A TMEM132D TRPS1 CAPN2 FNIP2 ZC3H13 TOR1AIP2 FBXO21 TMEM147 TCF12 OTULINL NALF1 PUM2 MRPL28 ST8SIA3 TMEM181 SLC7A2 RPL37A CAT DPYSL2 KIF3A RXRA MRPS34 KCNJ3 HDAC2 MT-CO1 KAT6A FAM222B WBP11 BPTF STAG1 UBE2N PCLO RPS14 GNPDA1 CHCHD3 NAV3 CEP350 MNAT1 SELENOI CSDE1 G6PC3 FBXL4 APP STAG2 HYCC1 TMEM108 DSTYK PPL SLC24A3 ARFGAP3 USP15 SUN1 SMYD3 UBE2J1 RASSF6 TASP1 PSME2 MAPKAP1 SMIM14 PPP2R2A IQGAP1 APPBP2 PRKN SNTG1 GNAT3 PIP5K1A S100A11 TMEM196 ISG15 TRAPPC2L SLC4A7 NRAS COMMD10 VAPB PCSK1 UGGT2 RPL10 SGCD PDIA3 ABCA5 MATR3 TMEM141 NDUFA11 PCNX4 AFF1 PUM3 AUTS2 ATF7IP KLHDC10 UCHL1 JTB AZIN1 ONECUT2 MAPK1 ITPR2 PHB1 RNASEK DCX MLXIPL ISL1 TAF13 RAB5A SMAD2 COXFA4 ARFGEF3 PPP1R10 PELI2 GPR158 PON2 MT1G RYR2 BZW1 PHF21A MIA2 PCDH20 SLC38A4 PPP1R9A ZC3H14 LRBA GHR SYNJ2 UBXN7 EBF1 GRIA4 RAD21 CALD1 EIF4G2 SOAT1 NME3 LYPLAL1 NETO1 NAPG NRXN1 MT-ND4L KHDRBS1 PPP1R12A OLA1 NEGR1 CAND1 TAOK1 MAP4 BAZ2A ARHGEF12 CPLX2 ZNF395 SORT1 TAX1BP1 ATP2B1 MEGF9 LRRTM3 TECR TNPO1 DDX17 NDUFB6 FBXW11 ATP2B4 ANK2 MGA CPEB4 H2AC25 NEUROD1 PIK3C2A TOX LRPPRC TGFB2 GALNT14 ATP6V1B2 UNC80 CACNA1E HIF1A DDX6 RERE PHPT1 ZSWIM6 NDUFAF3 TMEM245 CDC73 CCSER1 TNKS KIF2A STRBP RPS18 SECISBP2L SCAF8 RPL31 DDX46 ATP5MC2 WASHC4 BLTP1 CHGB OGA KIAA0232 SLC17A5 CPNE4 EIF4A1 EIF2AK2 GPRIN3 FARP1 NDUFA7 COPB2 SBNO1 SIM1 ZNF652 MOB1B TTN NDUFS1 STT3B TMEM135 EP300 BCKDHB PLIN2 CAMKMT PLK2 ARID4B HMGCR CLSTN2 SNX13 SVIP NDUFA13 NDUFC2 GUCY1A2 CHD6 RYBP SENP5 DPP4 SLC2A13 RALBP1 PRPF40A CRHR2 EXOC5 CIRBP GRIN3A NDUFB8 RAB18 DDX18 CTNNA3 SCOC LSAMP PLCB4 WNK2 SSB PTBP3 EPC1 HSPA5 EEA1 PAPSS2 PTP4A2 GABBR2 RACK1 PEX5L PDS5A MT-ND2 KMT2C FYRD1 UBE3A IMMT MET TRMT11 SYT11 EXOC6B PPM1L MBP OXTR APOB NUCLEOLIN FMNL2 RPS15A SMAP2 RHBDD2 TRAM1 MRPS5 SLC30A9 ELL2 COG6 LRMDA DHX32 NICOL1 SECISBP2 MTUS2 RAP1A ARHGAP5 FOCAD MLLT3 C12orf57 ZBTB20 NDUFV3 APC IFI6 ANKRD12 TMEM33 PAK3 BBS9 TMOD3 TXNRD1 RAI2 SETD2 GRIP1 FAM107B CCT6A SHISAL2B FGF14 BRINP1 ACBD6 SMC3 IREB2 STX2 CNTN1 COX14 SCAND1 RNF8 PALLD SLC35F5 GNAQ APPL1 SET VPS50 FAAP20 PRPF8 ARHGAP6 ZFR LDB2 XRCC5 TASOR2 LPP GDAP1 SMAD5 SAMD12 PPP6R3 MZT2A YWHAH TOX3 ZRANB2 BLOC1S6 MRPS21 CHD9 RPS25 AHCYL1 HDAC9 ALG13 RNF181 NDUFS7 CTSD TXLNA ZNF451 CDH18 KPNA1 CHRNA5 NIPBL INPP4A CPLANE1 CXCL14 DOP1A YME1L1 TSPAN3 LAMP2 DYNC1I1 PPP1CB MIA3 MAML3 SESN1 CLINT1 TRIM33 STX18 KIDINS220 FBXW4 MT-CYB CWC27 ABHD2 CUL3 CD164 GRAMD2B UBR3 SIPA1L2 RAB3B MAPK10 LOXL4 PNMA2 STRAP RPS3A NCKAP5 PSMB7 ITGA1 SEC31A CDH12 ARPP19 PAM RPL8 ZNF516 FKBP8 FAM120A GTF2I CHM AAK1 HSD17B12 CHRNA3 USP34 SLC38A1 NASP PCDH11X BKGD LMO2 NAV2 DCTN3 ATP5MK ARCN1 RRBP1 UCP2 GLCE RAB3IP MED13 FNBP1L RPL14 NSA2 SYNJ2BP USP8 AK1 RPLP2 KCNH1 CANX PSMC1 KDM5A TTC28 GOSR1 GRIA3 NARS1 KCNB2 PAPSS1 ZNF462 TARDBP LAMTOR3 MSMO1 SPIN1 NKAIN2 DPYD TMOD2 ATOX1 RPL41 TTC8 SLC25A36 UQCR11 SCG3 UNC5C TMED8 SLIRP CLOCK ATF2 CHCHD10 MARCKS CASK ZNF518A FUBP1 ATP8A1 MAP4K3 CHD7 CDC42SE2 SUZ12 MAP9 HNRNPH1 IGF1R CRACDL PREPL M6PR FAM135A EPAS1 ACBD3 ENOX1 ATP6V1C1 TCEAL9 PANK3 IBTK PIAS1 AKAP11 CHMP4B SEMA6D RNF128 VPS28 LSM4 C6orf62 RPS6KA6 RTL8A ACTR2 BNIP3L ROCK2 CCDC186 MEIS1 ZNF148 CCAR1 GRIK2 RPL17 CDV3 PPP2R5E CCDC47 ATF6 NRCAM IST1 ZNHIT1 H2AZ2 CFAP298 PHC3 RPLP1 COBLL1 TRPM3 RABAC1 SMC2 GPHN TENM3 RAPGEF2 TUNAR COX8A SRSF5 DICER1 SREK1 SLC17A6 POLR2L CELF2 AKAP9 MAGI1 PLXNC1 DDX3X OAZ1 EML5 PDCD4 CAST MT-CO3 COPE RPS15 BIRC6 DPP10 PPP1R15B STAU2 EIF2S3 PRPF38B XBP1 PPDPF GFPT1 GAPDH CCSER2 DST TBCK MTMR3 KPNA4 NFE2L2 ID2 UBE2Q1 SF3B1 DDX1 BRINP3 TPR KCTD8 MAP7D2 EDEM3 LYST ATP2C1 MED13L PSENEN PNISR MAP1B MT-ND3 ATP6V0B CLCN3 HELZ MEF2A RGL1 ERO1A FSTL5 NME1-NME2 RRAGD NEXMIF LIPA RTRAF CSRNP3 AGBL4 BMPR2 PTPN4 PRH1 MAPK8 BCLAF1 ETV1 BRI3 NRIP1 SORCS1 IDH1 RFK DNAJC10 PBX1 ZFYVE9 USP9X PCDH7 A1CF ICA1 DNAJB14 RFX6 CEP170 PRUNE2 PHACTR2 ELAPOR2 KMT2E SKIC3 RC3H1 SMARCA2 SGMS1 EIF1B RPS11 NOSIP GSK3B LY6E COPS9 HNRNPU ERLEC1 RDH11 KAZN SLC7A5 RBBP6 COX17 BTBD7 G3BP1 MAN1A2 YIF1A TMEM131 RPL29 THSD7A TM9SF3 STAT1 NCAM1 RIMS2 FRMPD4 TLK2 ZFAND6 ATP5MC3 ANAPC11 DSP TEAD1 SLC30A8 ATXN7L1 NDUFB2 TOM1L2 RPS19BP1 PTEN SLMAP DAAM1 ASS1 MIB1 KIF3B PCDH15 ASPH COX6B1 NFE2L1 RNASEH2C JAZF1 PTBP2 CSNK1A1 RPS4X TMEM183A TMSB10 ZBTB38 OOEP ELMO1 MPHOSPH10 RBM25 SEC24D HDGFL3 TBL1XR1 MAP4K5 PRICKLE2 ZMYND11 MTSS1 RGS7 SST GRB2 EIF4EBP2 KLHL29 IPO7 SHTN1 RPL19 WDFY3 SCN3A WLS PSMD1 PLCL1 MESD PNN PDK4 HSPH1 EIF3K DNAH14 FTL PARVB PHF20L1 DNAJC3 MON2 EFR3A CLGN SCN8A DDX5 CRYBA2 HSP90B1 UBE2G1 SCAMP1 RPSA AHCYL2 DYNC1H1 GNS DDX27 SNU13 PDCD10 PHF3 TRIM2 MYO9A NDUFV2 UFM1 SPECC1L LONP2 APBB2 SAMD3 TTLL7 PDZD8 CNOT1 ITFG1 GNB2 ERP44 GIGYF2 KIF21A ARL8B FTH1 MAN2A1 SMARCA5 ANKRD17 SDK1 OSBPL8 C19orf53 LAMTOR4 REEP3 PAPOLA SYF2 ELAVL2 CDON KIF5C SCFD2 MYEF2 RPS3 ATP1B3 CLDN3 RPS23 RPS5 OCIAD1 UPF2 FRY PKD2 PRKACB CPD GGNBP2 IRF2BP2 PTPRF ROBO2 ARHGEF28 GUK1 DYNLRB1 WASF3 KCNH7 CDC50A CFAP36 TIMM13 IARS2 RAPGEF5 BAZ2B EEF1G PDLIM5 CNOT4 MGAT4A CPT1A GLS PCMTD1 XKR6 DTNA TSHZ1 VLDLR PDE4D VPS41 RETREG3 PDE5A EPB41L5 PDE3B DACH1 TM9SF2 ZFP91 WAC AP3D1 SNX4 SPPL3 GRK3 ZFAND3 SCD ACOX1 ZEB1 NDUFC2-KCTD14 NDUFB7 GAMT MIER1 DCAF16 YIPF5 IPO9 PAPPA2 RPS26 SEPTIN7 HACD3 SRRM2 ZFAND5 ATP13A3 NDUFB9 PRDX1 INS SNW1 POU2F1 DCC USO1 KRAS YTHDC1 CRYBG3 PCYOX1 RAB3GAP1 RPL15 KTN1 MAP7 HSPA9 ESRRG LGR4 ST6GALNAC5 ELF1 BDP1 RPL17-C18orf32 ALCAM CDK12 TMEM263 CREB5 LMAN1 PTPRM SOX6 SELENOM IGF2R MICOS13 SYT4 FHOD3 GCLM SPCS3 TBC1D4 LCOR PRKAR1A NDUFA3 CREB3L2 SLTM SFPQ MT-ND4 RO60 ACVR1C TRIM24 ZKSCAN1 APLP2 PRELID1 MRPL19 RALA WNK1 ZNF638 HCN1 FOXO1 UBE2E2 MT-ND5 NCKAP1 YWHAZ SERINC3 CCNC DZIP3 DMXL1 YEATS2 KPNA3 SPINK1 CDK8 REV3L ARMCX3 RPS29 TRIP11 SRSF11 CCT4 HACD2 RPL12 DDX42 AP2S1 GOLGA2 TRAPPC1 MCRIP2 SERINC1 PSD3 TCEAL8 SSR1 EPB41L3 EDF1 NDUFB4 WASHC2A ETFDH HECTD1 SMDT1 EPS15 RGS4 ARFGEF1 ZCCHC7 SLC44A5 BTBD3 SNAP91 CAMK2N1 PDCD6IP CHST9 COPS2 RPL21 CHMP2A SMAD9 PLEKHA7 MMP16 TNR TTC3 UQCR10 KIAA1549 EPCAM TMEM132B NEFM CLIP4 COG5 MT-ND1 DSTN TTC1 INVS NDUFS8 HNRNPR DACH2 WDR82 SLC16A12 APOC1 TSC22D1 ULK4 ATRNL1 BCAR3 STXBP5 FOXO3 ATP5MC1 TNRC6C PLCL2 PEAK1 RPL27A CLDN7 VPS13C UBQLN1 USP14 U2SURP CBX3 GPS2 RAB3GAP2 AMBP MICU2 SH3GLB1 TNRC6B NAXE SVIL CDH8 GAST RFX3 TCTA NUFIP2 CHODL EFNA5 VPS37A FBXL17 SRSF10 PPP4R3A VPS4B MAL2 PHIP UBXN4 SRRM1 TERF1 ZC3H11A PAN3 NBEA GAS2L3 PROX1 DLG1 MT-CO2 ROBO1 CACNA2D1 GADD45GIP1 PJA2 ZNF644 TRIM23 KCNT2 SEPTIN6 PGR ARL6IP5 SEMA3C AURKAIP1 TMEM123 YTHDF3 GABRB3 SPAG16 ZNF207 DNM1L PSMB6 NCOA2 RPL36A RPS9 RPL10A FGF12 CNTN4 RPL38 STK33

Column: 41467_2025_67635_MOESM4_ESM.xlsx-Figure3M-left-gene
Genes (1301): PRPF40A CAST VPS54 RABAC1 ZNF518A PARVB RPL37 TP53BP1 TASP1 PICALM PCSK1 ERP44 SLC30A9 APOC1 MED13L SPECC1L ANKRD12 ATP2B4 RPL14 THSD7A MT-ND1 ZKSCAN1 LIPA CPNE4 NDUFA3 GDAP1 MESD DARS1 HYCC1 SH3YL1 PRPF8 BCKDHB PPP2R2A AASDHPPT PNMA2 ETFDH ALG13 PRUNE2 GRIN3A UBE2G1 DDX3X PPP1R9A SCFD1 FAM120A MAN1A2 WASHC4 SYNJ2BP GRK3 PEX5L STX18 TRIM23 DDX17 GRB2 USP15 AP3D1 PDE4B DMXL1 CHD9 NAV3 GRIK1 PLXNC1 ARFGAP3 NDUFS8 NEMF BAZ2B BDP1 SPTBN1 ARHGEF28 COPS2 SECISBP2 FYRD1 TNRC6B SHISAL2B CDC42SE2 MARCKS GLUD1 CD164 GCLM ZFR ATF2 SMDT1 CLGN ZCCHC7 RERE SRSF10 SGMS1 CRYBG3 SELENOI ZFAND6 MAP4 NFAT5 OTULINL KRAS CLOCK ARFGEF3 MAGI1 COBLL1 SPOCK3 ERO1A ATP1B3 RPL12 BRI3 ARPP19 CCNC CEP350 CASK GNAT3 DDX46 RUNDC3A SCAF11 AAK1 LHFPL6 CNTN1 YIPF6 CUL4B SNX4 CCT6A PCDH20 MLXIPL OOEP GALNT18 RPL3 TASOR2 RPL19 CHMP4B NDUFV2 MT-ND4 CHM SORT1 COX14 ANAPC11 CCPG1 IFI6 BTBD7 EPCAM SERINC1 KIF1B DACH2 GPHN CMTM4 LAMTOR4 SNAP91 RALBP1 RPL27 DCAF6 CAMK2D G6PC3 USP47 PRKCB RPLP1 CCSER2 SLC36A4 ARL15 SCOC DZIP3 PSMD1 PPP1CB FOXO1 RPS10-NUDT3 SYNJ2 EPC1 LPP ZNF254 ZNF207 CDH2 FSTL5 YTHDC1 SOAT1 ANK2 PLCL1 SHOC2 ATE1 ELOB KIF2A ASS1 IWS1 PSMB3 CUL3 SKIC3 UBXN7 GRIP1 HOOK1 FGF12 ZNF451 RACK1 XBP1 GPX4 FNIP2 HACD2 DDX42 CBFA2T2 TNKS KIAA0232 KDM6A SEPTIN6 PAPSS2 ATP6V0B ZFAND5 DDX1 SRRM1 GCC2 PDS5B RALGAPA2 POLR2L WASF3 ZC3HAV1 COX17 ACTR2 GNPDA1 CELF2 HSD17B12 PPP6R3 CDV3 SOD2 TAX1BP1 G3BP1 TAF7 SSR1 ABLIM1 TBCK EBF1 SPPL3 JAZF1 PRKAR1A UQCR10 MEF2A APLP2 ZRANB2 ANKRD17 GLS ACBD6 RGS4 ANKRD6 DICER1 TTC28 PDE10A MT-CO1 RYR2 MSMO1 TM9SF3 PATJ KCNH1 RPL35A HNRNPR UFM1 MAPK14 CTR9 SAMD3 IARS2 HIPK2 SEMA6D ZNHIT1 PDCD10 IDH1 DPYD ETV1 RPS6KA2 ATP2C1 RPS4X SVIL SLC16A12 TERF1 CNOT4 DHX9 NEGR1 CPLANE1 TOM1L2 NCOR2 EMB SH3GLB1 PLCB4 DST STRAP SMARCA1 USP9X PPFIA1 ARHGAP6 ONECUT2 GPS2 PIAS1 EDEM3 SLC4A7 RAD23B FOXP2 EIF4G2 TMOD3 PHPT1 VWA8 MAPK1 CHCHD10 C6orf62 PHF3 PPDPF ATP6V1B2 AKAP12 GAST MPHOSPH10 ZNF638 ATF6 STON2 TXLNA DPP10 TRPM3 MAP1B ROCK1 YWHAZ CRHR2 BMPR2 RPL26 USO1 GPR158 RAB3B SHTN1 RDH11 PLK2 DIP2A DDX5 KMT2E IQGAP1 CAND1 WDFY3 RPL28 NFE2L2 TRAPPC1 TSHZ1 WNK1 TENM3 CCDC186 MYO3A SV2B SLTM PTBP3 NARS1 MYO10 ADAM10 TNR CDON PSMC1 ST8SIA3 PPP1R10 ZFP91 MGA SMC2 ISG15 NUMB SMAD5 SEC62 BLTP1 USP8 RIMS2 MTMR3 PSD3 TMEM131 MBOAT2 WDR82 ISL1 SGCD TMTC1 FHOD3 UBE2Q1 JAKMIP2 PPP4R3A CNOT7 TRMT11 TMEM135 PTPRM CDC73 DNAJC3 BPTF KTN1 SEPTIN11 PCLO RPS3A MICU2 CAT NRIP1 SST CHODL RPS17 YTHDF3 IMMT RPL30 RAPGEF5 CCAR1 TOX3 RB1CC1 CHCHD3 APPL1 TMEM205 ARCN1 RPS5 FBXW11 FAM222B TMEM132D CDC50A GAS2L3 MON2 MYO9A AUTS2 SMC3 SPIN1 CEBPZ RBBP6 ELAPOR2 MED13 RPS6KA3 ULK4 GPRIN3 STAU2 ICA1 PCM1 MAP4K3 HSP90B1 HECTD1 LRBA TSPAN3 ATP5MK CPT1A MMP16 NDUFB7 NCKAP5 NDUFB4 TMED8 NFE2L1 RAP1GDS1 RAP1A CANX MIB1 RPL29 TECR UBR3 ERLEC1 TRIM24 VPS41 ROBO2 CSNK1A1 CHST9 SMIM14 FAM135A SFPQ PCMTD1 NRAS YIPF5 RPL18A FTL MT-CYB STXBP4 PRICKLE2 FXR1 CDH18 PNISR FGF14 TTN PGR ROBO1 KPNA4 AURKAIP1 OXTR SLC35F5 VLDLR CWC27 PPM1L RIOK3 UNC5C EPS15 OCIAD1 DNAJB14 EIF1B PPP1R12A NEFM MT-ATP8 MTSS1 ERO1B AFDN SMYD3 PDK4 TTC1 RBM26 PEG10 SUZ12 TMEM263 SERPINA1 COMMD10 TCEAL9 SOX6 CBX5 NKAIN3 COG6 KATNAL1 WLS RPL18 MT-CO3 RC3H1 NME1-NME2 ERBB4 SLC17A5 IREB2 CNKSR3 TRIP12 SLMAP ZBTB20 KCNJ3 LAMP2 JTB VPS4B SMARCE1 SIPA1L2 GTF2I CSDE1 SNRNP27 SPAG16 PLEKHA7 SEC31A GABRB3 TNPO1 ECPAS FBXW7 ZSWIM6 ROCK2 STK33 KPNA3 SELENOM NUCB2 SORCS1 SEC24D NDUFA11 DTNA SLC38A4 ERC1 ELAVL2 ZFYVE9 PHIP ATOX1 SYNE1 SYT11 MAPK10 RPS3 GOLGB1 HCN1 FOXO3 WDR70 SLC44A5 LY6E SLC17A6 AMBP OLA1 DHX32 RRAGD SCG3 GUK1 ITGB1 RGL1 BKGD ZMYND11 IST1 TIMM13 SNW1 RPS10 CLASP2 AHI1 CHRNA3 PKD2 ARMCX3 ELMO1 FAT3 CD2AP PCBD1 TMEM196 AHCYL2 NDUFB9 MT-ND5 GLCE SLC7A2 PRH1 ZMIZ1 CEP170 PAWR NASP ARL8B HNRNPA3 A1BG ATP13A3 PGCKA1 MAF MTUS2 FOCAD STXBP5 NKAIN2 PROX1 TCTA DDX18 RPL10A CASR LMO2 INS-IGF2 YME1L1 ANO6 EIF2AK2 UBL3 SESN1 SMC5 SEC63 SAMD12 ZEB1 LRRTM3 KPNA1 RPL23A ZNF407 BBX STT3B UBXN4 TTLL7 RPS9 HNRNPH1 LAMTOR3 CLPTM1 RPS26 GIGYF2 METTL9 FAM107B NALF1 CTSD ESRRG EDF1 MAGT1 ROMO1 PELI2 SLC2A13 PTPN4 COPB1 AK3 ASCC3 CD36 PREPL RPLP2 RAB21 GOLGA2 ACBD3 SVIP CDK12 CCT8 UCP2 LGR4 ATP6V1C1 RO60 CFAP298 HIF1A PPP3CA STX2 PLS3 SCAMP1 ACVR1C RPL36A GRAMD2B TOR1AIP2 FBXO21 UBE3A TM9SF2 DSTYK STAG1 VPS50 HERC1 GADD45GIP1 SMARCA2 SPOPL RETREG3 NDUFB11 PHF20L1 PRKRIP1 UCHL1 KCNMB2 TRPS1 SENP5 KIF5C BIRC6 TNRC6C PHF21A ATP5MC3 MACROD2 MEIS1 RAD21 PBX3 STAT1 WBP11 MIER1 CCBE1 HS6ST3 MBP CDH12 INS DYNC1H1 EIF2S3 NDUFAF3 SCAPER VPS28 ZNF148 NDUFB2 CPD CERS6 TCERG1 SLC7A5 LSAMP MRPS5 SSBP2 GRIA4 ZSWIM5 PRPF38B MATR3 EPAS1 ELF1 KCNT2 MTIF3 RPS15 TMEM33 USP3 EML5 STRBP RBM25 PCNX4 COX8A TRIM33 HMGCR MGAT4A LMAN1 RASSF6 DCAF16 SENP6 SLC39A9 AZIN1 BCLAF1 GAPDH RPL37A CDH8 MYL6B NICOL1 MEGF9 TRAM1 DNAH14 RANBP2 RNF8 FBXL4 WASHC2A CNTN4 MNAT1 CAMK2N1 NEXMIF DCX EIF4A1 PPP1CC CADM1 DACH1 SPCS3 SLC25A36 CALD1 NRXN1 LCOR STXBP5L ST6GALNAC5 CNOT2 GOLGA4 FGD4 BTBD9 LARP7 CDC42BPA USP14 IRS2 CYSTM1 CFAP36 DAAM1 COX4I1 STARD10 CXCL14 PLCL2 TRIP11 HERPUD2 WAC RPS25 ZNF608 ARHGAP5 C14orf132 LDB2 VAPB GNG2 RPS29 VPS13B FKBP8 NEBL PDZD8 VPS37A NDUFA13 DNAJB9 TMEM183A XRCC5 PAN3 PAPSS1 NETO1 AP2B1 PAK3 DSTN NDUFB10 SUN1 APBB2 BBS9 PAPOLA KIDINS220 ZNF395 SDK1 SPINK1 XRN1 SETD5 RPS6KA6 ELL2 UBE2N SLIRP SUPT16H EEF1G PDE3B CRYBA2 MT-CO2 SF3B5 ATOSA MAP4K5 MET SFT2D2 MBNL1 CPLX2 TARS1 ECH1 KAT6B IGF2R PEAK1 ATF7IP DCC KIF21A GABBR2 UTRN PRKCA TEAD1 PRKCE MAL2 MIA3 MT-ND4L PTPN11 TPR UQCR11 SIM1 ATP8A1 RNASEK TRIM2 CSRNP3 EFNA5 MIF PTEN EPRS1 FNBP1L SOS1 MYO5A SLC30A8 TGFB2 DNM1L RPS14 FMNL2 PUM3 SCAND1 RPS23 EIF4EBP2 AKAP9 RPL4 SF3B1 MT1G HELZ MOB1B RPL17-C18orf32 A1CF ARFGEF1 INPP4B NCAM1 RPLP0 CPE CPNE3 NCKAP1 TMF1 IGF2BP3 SPATS2L SLC38A1 NDUFB8 GALNT1 RPL8 CTNNA2 NUFIP2 TRIM44 ATP5F1D RRBP1 ETNK1 SRSF11 PSENEN ATP2A2 DLG1 NTM MRTFA PHC3 KCNH7 NDUFC2 WDR7 PTPRF HAPSTR1 INPP4A SBNO1 DCTN3 PCYOX1 BLOC1S6 LOXL4 CACNA1E SCAF8 UNC80 PDCD4 GNAQ GALNT13 DPP4 CPEB4 MAP7D2 IPO9 CHD6 DPYSL2 ITFG1 SNTG1 LMX1B MAML3 MYH9 RPL39 RYBP TTC8 BRINP1 EPB41L3 REEP1 RPL31 FRMPD4 UBQLN1 NRCAM PNN HACD3 RNF128 MRPL19 GRIA3 PDCD6IP SET TLK2 PCDH15 YWHAH TMOD2 PUM2 TTC3 SEC14L1 PFDN5 HECW1 GFPT1 ABHD2 RPS11 HNRNPU SSB HSPA5 RGS7 BTBD3 CREB3L2 RPL13A PALLD CUTA REV3L FNDC3A KLHDC10 POLR2B APOOL U2SURP ATP6V1F NEUROD1 BPNT2 MYO6 GSK3B YEATS2 HUWE1 MIA2 HSPH1 NDUFC2-KCTD14 C1orf122 RPL41 ZC3H14 BZW1 FAU CDK8 KIAA1549 PBX1 NUCLEOLIN RAB11FIP1 KCTD12 PSMB6 SNX13 ZBTB38 RALA NAV2 FTH1 ZNF195 MAP7 ATP5MC1 PCDH7 SREK1 TCEAL8 M6PR DSP PDIA3 RAI2 TCF12 RAB18 HSPA9 PHACTR2 MT-ND3 SEMA3A UPF2 S100A11 SON DMXL2 COPS9 RPL35 PPIG CACNA2D1 BNIP3L PJA2 FYTTD1 SEMA3C TAF13 PPA2 BBLN PPP1R15B UBR5 RAPGEF2 TARDBP CCSER1 MAPK8 AGBL4 MAP9 UBE2E2 SCG2 ZFAND3 PCDHA1 SLC24A3 UBE2H NBEA KDM5A RAB3GAP1 RFK TMEM181 RXRA EXOC6B RPL32 GRIK2 OAZ1 VPS35 PLD5 LBH ATP2B1 VEZT RPS18 NDUFA7 EXOC5 SMAD2 RSRC2 MAPKAP1 SECISBP2L CACNA2D3 EIF3A MRPL41 SMARCA5 EFR3A RPL10 GHR SCN8A ABCA5 CDC42EP3 RAB3IP PDLIM5 TMEM245 BAZ2A DYNLRB1 NLK KIF3B COPE KCNB2 ARHGEF12 ZC3H11A SMAD9 PRDX1 LNPEP CHD7 SSR4 SYT4 RPL21 PAPPA2 PARM1 ARID4B MAN2A1 GALNT14 EPB41L5 RPS21 GSTA4 ZNF644 PDS5A RPSA RELL1 TMSB4X PLPPR4 EP300 SYT14 SETD2 PAFAH1B2 CHGB FARP1 RPL15 CTNNA3 FBXL17 GOSR1 RPS19 COG5 SRP72 RFX3 FOXP1 ATRNL1 ZNF652 SAR1B YLPM1 NCOA2 ITCH RAB5A KAT6A CLINT1 MAN1A1 UBE2J1 PSMB7 LRMDA IBTK AFF1 NOSIP CAMKMT COXFA4 SRSF5 PDE4D ZNF721 CLSTN2 NSA2 PRKACB TBL1XR1 VPS13C LYPLAL1 PLIN2 WNK2 DYNC1I1 MZT2A KHDRBS1 COX6B1 CDH1 REEP3 RFX6 PGRMC1 RPS15A OXR1 SH3BGRL TBC1D4 MICOS13 INVS TMEM132B YIF1A AHCYL1 VEGFA LYST TUNAR PTP4A2 RPL27A TENT5A CAPN2 CCT4 SERINC3 ARPC3 GNAI1 DOP1A PPP2R5E PIK3C2A RPL17 MKLN1 COP1 PANK3 MGAT5 RPL13 PRP4K PAM ALCAM GUCY1A2 LONP2 SESTD1 HDGFL3 COX6A1 PCDH11X SCD NDUFS1 KIF3A APC MLLT3 TMSB10 SEPTIN7 POU2F1 DNAJC10 IRF2BP2 UBA52 KMT2C NOL4 BCAR3 SYF2 C12orf57 TXNRD1 AP2S1 RPL38 CLTC ASPH NAPG MT-ND2 FUBP1 DDX6 EIF3K MT-ATP6 DDX27 KLHL29 MYEF2 PDE5A CHRNA5 CLCN3 PON2 MAP3K2 TMCC3 AKAP11 CBX3 GOLM1 TMEM108 GNS ACOX1 CNOT1 APOB ATRX TBC1D5 PPL SRRM2 H2AZ2 LRPPRC ATP5MC2 FRY TSC22D1 SMAP2 RPL23 COPB2 CLIP4 ZNF516 ID2 PLCXD3 OSBPL8 NAP1L1 EEA1 ITGA1 UGGT2 ITPR2 KCTD8 C19orf53 LARGE1 H3-3A FBXW4 FHIT CCDC47 DHX36 PTBP2 TMEM123 APP IPO7 CREB5 RAB3GAP2 GGNBP2 WASL TAOK1 STAG2 ARID2 RTN4 ZNF462 SEMA6A NDRG1 SLC35F3 ALDH1A1 SCN3A USP34 NIPBL ARL6IP5 SNU13 ZC3H13 LSM4 HDAC2 XKR6 H2AJ RAB14
